Gene lists read by software from the paper's tables and supplementary files (Rummagene). Names were converted to human gene symbols, whatever the organism studied; row order is not kept.

Genes (9): UCHL1, S100P, GFAP, TPM4, VIM, SNCB, INA, TPM3, SNCA
Column: v1.xml-Table_4-Gene_name

Paper: PMC3568229
